Paper: PMC8183921
Gene lists read by software from the paper's tables and supplementary files (Rummagene). Names were converted to human gene symbols, whatever the organism studied; row order is not kept.

Column: JCLA-35-e23788.nxml--GeneSymbol
Caption: CD patients compared with UC patients or HC are listed in Tables 3 and **4**  Top 10 upregulated and downregulated circRNAs in CD patients compared with HC screened by microarray analysisZNF646FAM120BFRMD4ATXLNGYSTARD9SPIDREIF3EFANCATPTEP1CNN2CARM1NDE1LINC00340RPL7AFAM210APPARGC1BARAP1OXNAD1HERC2P3REEP3
Genes (16): CNN2, ZNF646, PPARGC1B, FANCA, OXNAD1, REEP3, NDE1, CARM1, EIF3E, MIMS1, FRMD4A, SPIDR, ARAP1, STARD9, FAM120B, RPL7A
